Paper: PMC10519577
Source: Rummagene, which extracts columns of genes from supplementary tables. Genes are given as human symbols even where the study used another organism, and not in the table's order.

Column: medi-102-e35242.nxml--Symbol
Caption: An interaction network between proteins encoded by the **1**  The immune-related genes of differentially expressed genes in the training datasetPTGDSCCL19SLURP1C3LYZPTPRCMMP9IRF1BMP2S100PANOS1CRLF1HSPA2SDC2FABP4SERPINA3THBS1FGF18LGR5S100A3ANGPTL7
Genes (21): ANOS1 HSPA2 IRF1 LYZ FABP4 MMP9 THBS1 C3 FGF18 PTPRC SLURP1 CCL19 BMP2 LGR5 SERPINA3 CRLF1 S100P SDC2 S100A3 ANGPTL7 PTGDS
